Gene lists read by software from the paper's tables and supplementary files (Rummagene). Names were converted to human gene symbols, whatever the organism studied; row order is not kept.

Genes (5): NCF2, ARPC5, GPD1L, SMG7, NUDT3
Column: 41598_2022_Article_7567.nxml--Data_set
Caption: (LBM and ASM), the regional plots with the lead SNPs are displayed in Figs. **4**  Results of differentially expressed genes from Gene Expression Omnibus (GEO) databasesGSE38718NUDT3NCF2SMG7ARPC5GPD1L

Paper: PMC8894365
